Paper: PMC12650760 (part 2 of 2)
Gene lists read by software from the paper's tables and supplementary files (Rummagene). Names were converted to human gene symbols, whatever the organism studied; row order is not kept.

Column: NIHMS2102290-supplement-8.xlsx-AKAP1_null_LARP4_null_WT_data-ENSG
Genes (1061): MFN2 FUNDC2 MRPL41 MTFP1 SLC25A12 SFXN2 RBFA TIMM44 FAM185A MOCS1 MRPL57 THNSL1 SDHAF1 ALDH9A1 NIPSNAP3A GRHPR ARF5 COX16 MRPL23 FECH RMDN3 MRPL14 ARMC10 NDUFB2 MRPL47 PNPT1 TFB1M LYRM1 VWA8 CISD1 GPAM SLC25A34 PCBD2 NDUFB7 AGPAT4 D2HGDH TOMM20 NUDT5 TSFM NDUFAF3 TIMM22 ATP5MF-PTCD1 MPV17 SDHC IVD ATPAF2 MRPS34 RTN4IP1 NME4 MMADHC NT5M UCP2 DNAJC30 NIF3L1 ATP5MC3 BOK ALDH2 SUGCT POLB COXFA4L3 GATB HDHD3 COQ5 RDH14 SDSL COMTD1 HOGA1 CROT FASTKD1 ATPSCKMT NFU1 MRPL50 TIMCC ABCD3 NUDT9 SDHAF2 ENDOG AARS2 NDUFB8 CARS2 ATAD1 KYAT3 NDUFV2 CYB5B SLC25A3 CHCHD5 MRPS31 MIEF1 ATP5IF1 CYCS SDHA NDUFB1 TIMM50 COX6C TIMMDC1 PTRH1 METTL5 PRKACA ATPAF1 PMPCA HIGD1A GLRX2 DNLZ SLC25A52 STYXL1 COX7A2L MYG1 GLS2 RPUSD4 OXSM THG1L ALKBH1 COX14 LACTB SDHAF3 RPUSD3 MIPEP ACADL MRPS18A SLC25A48 DMAC2 FBXL4 MCUR1 ATP5MG MLYCD TARS2 SLC25A11 SLC25A44 NDUFB3 MRPS10 NDUFS4 MRPL45 NDUFA11 TOMM40L MTERF3 HIGD2A MRPL40 TIMM17A NT5DC3 UNG PRELID1 ROMO1 MCU FAM162A MRPS21 NOCT OSBPL1A MRPL54 MRPS27 CPT2 FASTKD2 SIRT4 MRPS25 AIFM2 MTRFR LRPPRC PARS2 LYRM4 MRPL42 MRPS26 IDH3A COQ8A C6orf136 SLC25A6 MMUT PNPO COASY PREPL TRAP1 MCRIP2 PINK1 TOP1MT FPGS ATP5F1B PC OXLD1 NDUFS7 MRPL17 COX8A ACADSB GCAT UQCRC2 MRPS18B COX7B PTPMT1 DHRS7B ISCA1 ALDH1L1 ALDH5A1 BOLA3 NTHL1 OCIAD1 CCDC51 ACLY MRS2 MRPL3 AK4 C1QBP BCKDHA ATP5F1E MRPL16 GRPEL2 CHDH HTRA2 ACOT11 LETM1 MRPL22 PDHX HINT3 PLPBP PDK3 OSGEPL1 PRSS35 NIPSNAP3B MIGA2 IDI1 PTRH2 GLOD4 ADCK2 NUDT13 ACSF2 GATC DNAJC4 CBR4 TIMM21 CHCHD6 BID ECH1 GUK1 MTARC2 SLC25A39 ABAT MICU2 COA7 NDUFC2 MALSU1 ACAD11 COX5B IDH3B HSD17B8 UQCRFS1 WARS2 COX7C TIMM8B NDUFA7 CISD3 PDE12 CCDC90B COQ4 MRPL37 RAB24 MRPS9 TOMM70 MRPL20 BCS1L BBC3 RPIA MTHFD1L ATAD3A SLC25A51 MRPL2 MRPL1 MRPL28 NDUFB5 MAOB NDUFA3 DHTKD1 COX15 ABCB7 TRMU PARK7 PTCD1 MRPL21 HSPA9 UQCRH ATP5F1C PRDX3 MMAB CRLS1 OXNAD1 RTL10 TFB2M GUF1 SFXN3 SQOR FDX2 VDAC2 SLC25A10 MRM1 DMGDH GATM NSUN4 GTPBP3 SAMM50 ABCB6 GCSH ETFDH SIRT3 NDUFB9 RDH13 C15orf61 CHCHD7 TUFM GSR HMGCL FAHD1 NUBPL NDUFV1 MAOA SUCLG1 HINT2 PISD BCKDK ATP5PF FDXR MRPL33 ABCD1 FOXRED1 NNT PEX11B COX6B1 MRPL24 METTL8 SLC25A27 COA5 SPRYD4 ADCK1 PPIF OXCT1 BNIP3 DNM1L MIMS2 UQCR10 HSPE1 AUH SLC25A18 NGRN NDUFS8 TOP3A PGS1 ECHS1 BPHL BAK1 PRIMPOL ALDH6A1 TRMT61B IMMT PDHA1 NFS1 ETHE1 CYC1 ACP6 MTX3 METTL4 BCL2L1 CPT1B DNA2 NIPSNAP2 KGD4 MRPL30 DMAC2L RHOT1 NT5DC2 COQ8B NDUFS3 CHPT1 DTYMK FIS1 GRPEL1 SDR39U1 PET117 CMC2 PDSS2 MTG1 PLGRKT AASS NUDT6 MRM3 DLAT MIGA1 OPA3 ACOT9 PHB2 UQCC1 PICK1 MACROD1 MRPS17 L2HGDH HSD17B10 NDUFA9 SLC25A33 AFG3L2 ETFBKMT ACAT1 COQ3 TACO1 ELAC2 GPX4 CHCHD1 ETFB IDE MRPL9 PRELID3B PCCA PYCR1 CMC4 UQCRC1 ALDH3A2 GARS1 AGMAT MTFR1 TMEM177 ECI1 STOM MTX1 NAXE NUDT19 ERAL1 FASN LIG3 KARS1 SDHB FASTK NDUFAB1 ATP23 CDK5RAP1 CPS1 ADCY10 TMEM205 ATP5MK TOMM20L SIRT5 NIT2 SPR TIMM9 AK3 SLC25A32 CLYBL SUOX NDUFAF4 SLC25A42 ACSL1 SFXN1 MRPS14 ACACB PDK4 ACOT7 HSPD1 MTHFD2 TOMM34 MGARP BCL2L13 DCXR BCAT2 EHHADH DUS2 MRPS11 MRPL35 MECR MARS2 MTPAP MRPL52 MRPL58 CHCHD10 FASTKD5 MRRF LAP3 DUT PPOX MRPL46 ACAA2 COX5A SMIM8 MRPL11 LDHB TFAM LARS2 MRPL15 NUDT8 SLC25A25 MRPS12 RFK NDUFA1 SUPV3L1 CMC1 HINT1 MTHFS TIMM17B TOMM22 MICU1 SLC25A20 NAXD MUL1 NDUFAF2 MTERF1 CLPB SLC25A14 NDUFB10 ACAD9 COQ10B ACADM BOLA1 ARG2 TMEM65 PDP1 TAFAZZIN STOML2 NDUFB11 FASTKD3 ATP5F1D TRNT1 TDRKH GHITM TRIT1 PDPR ACACA SMIM20 SLC25A1 FKBP8 DNAJC11 NUDT2 TMEM14C QTRT1 ATP5MF SLC25A28 CYB5R3 NDUFC1 MTCH1 DGUOK SYNJ2BP TRMT2B PLSCR3 HDHD5 PRODH MTFMT CRYZ HCCS BNIP3L GOLPH3 OGDH STARD7 MTHFD2L PDHB YME1L1 SSBP1 DBI PDP2 CYP27B1 COA1 CPT1A NDUFA8 PCCB SLC25A4 MRPL43 AADAT COA8 DDX28 GTPBP6 ALDH1B1 LIPT2 TOMM40 RMDN1 SLIRP NDUFA6 ACAD10 USP30 MRPL34 FTH1 DAP3 PDK1 NDUFA2 MUTYH ATP5MC1 MTG2 MRPS5 OXA1L DNAJA3 SLC25A37 POLG DHRS2 DHODH ABHD11 HIBADH SPTLC2 MRPL53 MRPS2 TRMT5 GLRX5 TCAIM NDUFV3 NDUFS6 ADCK5 PIGBOS1 RHOT2 GATD3 PRELID3A TRUB2 LYRM2 GFER DGLUCY CASP8 FAHD2A ETFA MSRA TOMM7 NMNAT3 UQCC4 TIMM29 TIMM10 ALDH18A1 RIDA GLUD1 VARS2 MRPS33 CAT ISCA2 ABCD2 SLC25A23 CKMT1B MAIP1 ACSL6 MTO1 BLOC1S1 NSUN3 DNAJC15 MRPS28 TIMM10B COMT PGAM5 MRPL55 SHMT2 SLC25A30 MCEE MPC1 DNAJC28 APEX1 MTRES1 BAX PRDX2 BCO2 EXOG TIMM13 UQCC3 PLD6 PRDX6 DBT NDUFAF1 AMACR PTGES2 DMPK TMEM126A ARMCX2 FKBP10 COX17 AGPAT5 CPOX POLRMT CA5B MRPS15 SLC25A36 IDH3G MRPL38 SOD1 AKAP10 SCP2 SNAP29 MAVS SPG7 SURF1 BCL2 RECQL4 FASTKD4 BCL2L11 SMDT1 AKAP1 CHCHD4 SLC25A45 SLC25A15 OGG1 ARL2 GADD45GIP1 CRAT RSAD1 TMEM186 PXMP4 FLAD1 SUCLA2 EXD2 SEPTIN4 FH MRM2 PRKN MRPL10 COX18 TMEM143 COX4I1 NADK2 MRPL19 MMAA RAB5IF ARMCX6 ECHDC2 NLN HADHB PMAIP1 SLC25A24 YBEY SLC25A41 AURKAIP1 PYCR2 SFXN4 MTFR1L RMND1 UCP3 ABCB10 CASP9 SFXN5 ATAD3B RNASEH1 TOMM5 ATP5PO SPHK2 SLC25A38 SLC25A43 ISCU AHCYL1 YARS2 LETM2 HSD17B4 PET100 MRPS7 NDUFA13 MCCC1 OXR1 MTIF2 TIMM8A ECI2 HADHA THEM4 MRPS23 COQ2 EPHX2 MRPL49 GFM1 FDPS OMA1 NSUN2 PPM1K DHRS1 YRDC ALDH4A1 LETMD1 MRPL18 PTCD2 COX20 PMPCB TIMM23 MRPS6 AK2 HEMK1 IBA57 C5orf63 PNKD ISOC2 TXNRD1 MCAT MCL1 LACTB2 DNAJC19 COA6 SPATA20 GPD2 BCL2L2 SLC25A26 TMEM70 COQ6 MISO1 SELENOO MCUB SARS2 MRPL27 EFHD1 METAP1D LONP1 DLST BCKDHB AFG1L ACOT2 ACAD8 ETFRF1 NDUFAF8 MRPS18C NIT1 ABHD10 TMEM126B PTCD3 COX19 CLPP SERAC1 HARS2 ASPNAT ADHFE1 HTD2 COX10 MRPL48 MRPS35 COQ7 ALDH1L2 PAM16 MIX23 ACAA1 IARS2 MFN1 MGST3 PANK2 ALAS1 GFM2 SCO2 TWNK POLQ VDAC1 PRDX5 TRMT1 GTPBP10 MTX2 REXO2 FARS2 PARL LDHD MRPL44 PPA2 TK2 DCAKD COX6B2 PPTC7 LYRM9 TMLHE ALKBH7 NBR1 AIFM1 LIPT1 NIPSNAP1 MIEF2 ANTKMT MRPL13 CYP27A1 NDUFA5 MICU3 BIK ACSF3 TSPO ACOT13 GSTK1 FUNDC1 CBR3 MTIF3 ATP5PD LYRM7 GLS ATP5PB NAGS COA3 SLC25A5 MGME1 MDH2 MARCHF5 GRSF1 DHX30 FXN MGST1 C8orf82 ANGEL2 SLC30A9 ACSS1 DELE1 GLYCTK ACCS LYPLA1 NDUFA12 TAMM41 CLPX SDHD APOOL GSTZ1 ATP5ME NDUFAF6 HTATIP2 UQCR11 FHIT TXNRD2 UQCRQ IFI27 LYPLAL1 COXFA4 PIF1 TRMT10C CRY1 AGK GOT2 SPIRE1 ACSS3 MRPS22 MTERF4 CPT1C PDSS1 SCO1 SLC8B1 ATP5F1A CSKMT NDUFAF5 OXCT2 SLC25A40 CMPK2 HSDL1 GLDC CCDC127 COX11 IMMP1L MRPL39 SDHAF4 MTARC1 MTERF2 HSCB GCDH LIAS PUS1 SLC25A21 NDUFB4 QRSL1 NARS2 RARS2 MRPS16 AKR7A2 CHCHD3 PRORP COX6A1 FDX1 COX7A2 MPST MRPL51 METTL17 CHCHD2 QDPR ME2 HSDL2 ACSM3 GDAP1 OAT NDUFA10 COQ9 GPX1 DECR1 SLC25A16 NOA1 MICOS10 NDUFS2 PHYH MPC2 DIABLO SLC25A13 NDUFS5 MCCC2 POLDIP2 TST MRPS30 PDF CS PUSL1 ECHDC1 MICOS13 MIMS1 C2orf69 MRPL4 MRPL12 METTL15 IDH2 TMEM11 ACO2 VDAC3 GLUD2 TTC19 EARS2 PITRM1 NME3 NDUFS1 SUCLG2 ATP5MC2 PRELID2 MRPL32 DMAC1 COQ10A ATP5MJ PAICS XPNPEP3 DARS2 POLG2 ECSIT IMMP2L OGDHL SLC25A46 SLC25A29 CEP89 STX17 FMC1 GPT2 TRIAP1 CASP3 VPS13D SETD9 CKMT1A HAGH MSRB3 ALDH7A1 ARMCX3 UQCC2 TXN2 PDE2A SND1 PCK2 OPA1 MRPL36 SLC25A19 NDUFAF7 PDK2 DHRS4 NLRX1 SLC25A35 RCC1L MYO19 SLC25A22 PHB1 MFF ACADS NDUFB6 MRPS24 COA4 MTRF1 PNPLA8 TEFM PRXL2A NRDC ABCB8 DLD BAD MTCH2 ACADVL NME6 MTFR2 SERHL2 SLC25A53 APOO PXMP2 HIBCH HEBP1 PTGR3 MPV17L2 MTRF1L HADH PRDX4 UQCRB MSRB2

Column: NIHMS2102290-supplement-8.xlsx-AKAP1_null_LARP4_null_WT_data-name
Genes (1061): PDP2 TXNRD2 SDHC ACSF2 HTATIP2 ASPNAT PDSS1 GSTZ1 GLUD2 PET117 MRM3 COX6A1 GFM1 GFER MRPS6 ACSF3 COQ8B SNAP29 ATP5MF-PTCD1 SLC25A14 ACADVL BID AKAP1 NDUFS4 SMIM8 ATAD3B DARS2 NNT CBR3 PDE2A CASP8 TIMM21 MRPS7 PHB1 NDUFV3 ATP5PO ACOT13 TIMM22 YME1L1 PIGBOS1 COA5 SPG7 ATP5PB MRPL2 RMDN3 ATP5F1E MIGA1 MIEF1 PITRM1 NGRN MAVS UQCC4 PCCB IDH2 PYCR2 DNAJC4 STX17 MRPL33 SUCLG1 NDUFB10 LONP1 POLG2 BIK SLC25A3 ETFB MIEF2 TIMM29 MRPS21 BAD FDXR MRPS23 IMMP2L MPV17L2 GOT2 LYPLA1 VDAC2 GPX4 TMEM70 PEX11B PXMP2 PRELID3A SUCLA2 CPOX FAHD2A SMIM20 PTRH2 LYRM7 BOK RSAD1 SLC25A28 CHCHD3 SERAC1 MTRF1 MTX1 AK4 TRIT1 BOLA1 CYP27B1 SLC25A32 CHCHD4 CROT METAP1D GPAM PTCD1 EFHD1 ENDOG ECI2 MRPL23 MARS2 SLC25A5 ISOC2 PAICS NDUFA10 ARMC10 MTFP1 OXA1L MYG1 UQCR10 DHRS4 DNAJC11 BLOC1S1 ABCD2 NFU1 MRPL9 GATD3 PCK2 COX10 TOMM5 MRPL16 BCKDHB MGARP TRMT2B TOMM22 TACO1 LDHD BAK1 SLC25A45 SURF1 PTGES2 ABHD11 ACSM3 MCRIP2 COX19 LIPT1 LIAS MRPL14 MRPS12 IMMT CMC1 D2HGDH TXNRD1 SHMT2 UQCRQ FH LETMD1 CPT1A TRAP1 AGMAT MARCHF5 COMT MCL1 SLC25A30 MIX23 LETM2 MTFR1 PDK3 DLD NT5DC3 MTARC2 GLDC TDRKH UQCRC2 BCL2 GTPBP10 SLC25A39 PLSCR3 HSDL1 SOD1 NLN HDHD3 MRPL47 FAM162A SAMM50 ACADSB MTIF3 ABCB8 DHODH NDUFA12 OAT OGG1 MTFMT ALDH3A2 PUSL1 MTARC1 MTHFD2L DGLUCY AKAP10 MRPL3 CSKMT TUFM PNPLA8 GSR UCP2 COX20 MACROD1 CMPK2 SLC25A21 TRIAP1 AUH UCP3 HIGD1A ARMCX3 SDHAF4 FXN DHRS1 MRPL45 PPOX MRPL50 MRM1 MTCH1 MTO1 COX5A METTL4 MRPS18B HOGA1 NLRX1 ALDH4A1 STARD7 MRRF ETFRF1 MRPL24 OXNAD1 GPD2 AARS2 COQ5 YRDC SLC25A18 VDAC3 USP30 TCAIM OXLD1 PLD6 ABHD10 PYCR1 SYNJ2BP SCO1 CPT1C PDP1 FARS2 LIG3 MRPS16 DECR1 QRSL1 NFS1 PRDX5 TFB1M NDUFC2 ATAD3A LYRM1 ARMCX6 ATP5MJ MRPL52 GSTK1 NDUFC1 NUDT8 NSUN3 MICU1 CLPP DCAKD TOP1MT NDUFB8 MTHFD2 GATC TK2 KGD4 NDUFV2 PIF1 COQ2 ECSIT TRNT1 TOMM20 CASP3 FASTK NME3 AURKAIP1 AMACR FTH1 HSCB ACOT2 MECR TOMM40L BCL2L2 HINT2 PNKD ATP5MC3 DHX30 TMEM14C ACSL6 CHCHD2 ETFBKMT MTFR1L SARS2 NDUFAF8 APEX1 UQCC2 TIMM44 SCO2 LETM1 RPIA MRPS22 MPV17 TMEM143 PANK2 GLOD4 TMEM126A ATP5PD CLPX SDHAF1 MRPL46 MRPS27 MRPL28 ALDH7A1 TIMM9 NOCT MSRB3 TMEM126B MICU2 TOP3A NDUFA3 FLAD1 BOLA3 SLC25A46 COA3 MCEE ACADS TIMM17B ACSL1 MRPL34 IVD GOLPH3 PDSS2 SLC25A20 MRPL19 NUDT5 NSUN2 RPUSD4 MRPS31 MAOA MRPS35 VWA8 RNASEH1 COA6 AIFM2 CRAT RMDN1 GARS1 NIPSNAP1 WARS2 MRPL51 MAOB SDHB MMADHC TMEM205 TMEM65 TMEM186 MRPL53 PPIF SLC25A15 PNPO RHOT1 SDR39U1 COX6C MRPS18A SPATA20 NDUFB11 MRPL39 PDK2 CHPT1 LYRM9 MRPL58 KARS1 METTL8 ABCD1 SLC25A10 AADAT RTL10 OPA1 IDH3A ALDH1L2 BBC3 ELAC2 SLC25A11 EHHADH TRMU MIPEP L2HGDH SLC25A51 PINK1 ATAD1 MIMS2 UQCR11 MUTYH OGDHL ATP5F1A SQOR SLC8B1 RDH13 NUDT6 DUS2 SLC25A33 COQ10A SND1 SLC25A40 SUGCT IDH3B NDUFV1 COX11 GLYCTK RHOT2 IFI27 MRPL36 HAGH OSGEPL1 CPS1 SLC25A6 NDUFS1 HSD17B8 MTERF3 PUS1 HIGD2A SMDT1 MTHFS SDSL ALKBH1 MTPAP VDAC1 FUNDC1 SPR CMC2 MRPL54 PREPL GCAT LYPLAL1 MRPS2 HSD17B4 NDUFS7 LRPPRC SDHD SLC25A1 PAM16 RTN4IP1 UQCRFS1 GATB SELENOO BCL2L1 BNIP3L FECH NDUFA8 MCCC1 HCCS AKR7A2 FHIT SFXN1 ATP5F1D GTPBP3 MCUR1 METTL15 CRY1 BCO2 GPT2 LYRM4 PDK1 MRPL18 BCAT2 ATP5MC2 HSPD1 COX7A2 MGME1 ATP5MK ATPAF1 NDUFAF3 HSDL2 SLC25A25 SLC25A41 C6orf136 MGST3 ATP5F1C MICOS10 PTCD2 MRPL13 RPUSD3 MRPS9 SUOX NDUFAF4 METTL5 NDUFS3 DTYMK MMAA OPA3 COX7C ECH1 PHYH TIMM10 FASN OSBPL1A BCKDK PRKACA FKBP8 MRPL27 SLC25A23 TIMCC ATP5F1B SIRT3 MRPL37 ATP5MC1 IDH3G PRKN NDUFA2 HMGCL POLRMT TFAM TRUB2 ALDH5A1 NDUFS5 MSRA COX7A2L MTERF2 DCXR SLC25A12 TOMM34 ACAA1 HEMK1 MRPL4 MYO19 MGST1 NDUFB9 LAP3 GPX1 MRPS24 PRIMPOL SPRYD4 NDUFA1 CPT2 SIRT5 NDUFB2 IARS2 IMMP1L FBXL4 MTX2 PGS1 MCAT LARS2 LIPT2 ACLY ARMCX2 AGPAT4 OMA1 HADHB AGK FDX1 TOMM40 MRPS11 PDF SLC25A13 IDI1 DNM1L DAP3 ACACA BAX MRPL41 CCDC127 DMAC1 DNAJC30 HDHD5 EARS2 EXD2 NAXD ACO2 HSD17B10 FASTKD4 SDHA COQ3 UQCC1 PARK7 DBT ATP5MG MRPL44 COX16 MTRES1 COA7 GLRX2 CCDC90B ERAL1 PTCD3 CA5B CKMT1A MRPL11 SETD9 NSUN4 ADCK5 COX7B VPS13D SFXN3 IBA57 SDHAF3 TFB2M NDUFAB1 AK3 SDHAF2 PCCA NDUFA9 ALDH9A1 LDHB UNG PRDX3 COX6B1 UQCC3 SIRT4 AASS MRPS18C TIMM17A SLC25A19 MRPL1 HINT1 DNAJC28 MRPL40 FOXRED1 MRPS26 QDPR MMAB YARS2 MRPL22 NUBPL CDK5RAP1 TIMM13 RMND1 DBI CASP9 PRXL2A ARG2 FAM185A GLS2 NDUFA6 TXN2 ETFDH NDUFB1 DUT HTD2 CARS2 MRPS30 ISCA1 DMGDH ACAT1 VARS2 MRPL42 MTIF2 ECI1 PRELID3B NIPSNAP3B NARS2 ATPAF2 ABCB6 ABCD3 ABCB7 GATM DMPK C5orf63 NIT1 AK2 MRPL20 LYRM2 RDH14 MLYCD PHB2 FASTKD3 ACAD11 TMEM11 NDUFB7 FAHD1 ISCA2 MICU3 PC ADCK2 RAB5IF SLC25A42 PTPMT1 THEM4 HSPE1 GRPEL2 MRPL57 GTPBP6 ARF5 C15orf61 MUL1 TOMM7 PARS2 MRPL15 SLC25A27 HEBP1 HTRA2 SLC25A36 MCUB COQ10B ECHDC1 ACACB PXMP4 MRPS10 POLG ATPSCKMT GRPEL1 MOCS1 TIMM8B DNA2 TMEM177 SLC25A43 NIPSNAP2 CCDC51 MRPS5 SERHL2 ABAT ACSS3 PMAIP1 MSRB2 BCL2L13 DMAC2L C8orf82 GUF1 MRPL10 PICK1 OXCT1 GADD45GIP1 PDE12 MTX3 DGUOK UQCRC1 MFN2 PRELID1 UQCRB GUK1 BCL2L11 MRPL17 MPC1 PRODH ACAD8 BCS1L ANGEL2 NIT2 HINT3 PDK4 DNAJC19 MTRFR POLQ ALAS1 LACTB2 SPTLC2 OXSM MDH2 MPC2 ACAA2 GCSH ETFA COQ8A MRPS33 SLC25A52 NDUFB5 COX6B2 SLC25A4 NDUFS6 GLS NDUFA7 SFXN5 MRPS25 DNAJA3 CHCHD5 ALDH6A1 ATP5PF TRMT1 NBR1 PDHX FASTKD5 OXR1 LACTB NDUFAF2 NAGS XPNPEP3 MRPS17 DHTKD1 TIMM23 ACOT9 ADCK1 CMC4 GCDH PDHB NDUFAF5 AFG1L COX17 AGPAT5 FUNDC2 NTHL1 TRMT61B CHCHD10 MALSU1 ANTKMT PCBD2 PDHA1 COX8A PTRH1 SOD2 SLIRP CS TTC19 DDX28 ME2 THNSL1 CAT MTG1 IDE ADCY10 COQ6 SUPV3L1 COMTD1 RBFA CRLS1 FDX2 CISD1 ARL2 MTERF1 GDAP1 PMPCB MTG2 ACAD10 SCP2 CHCHD7 NDUFA11 NDUFB4 RAB24 PRDX2 SLC25A38 ACADL RIDA MTCH2 ALKBH7 PPA2 AIFM1 COX18 NDUFAF6 MRPS14 MRM2 ALDH1L1 ABCB10 DELE1 REXO2 DHRS7B PRSS35 ACP6 NDUFA5 TOMM20L MIMS1 CLPB ATP5MF BCKDHA MRPS15 FASTKD1 ACADM UQCRH PLGRKT FDPS BPHL CYB5R3 TEFM SSBP1 PGAM5 COX5B CYB5B C2orf69 TWNK PNPT1 STOML2 NADK2 ACCS COA8 ACOT11 NIPSNAP3A CBR4 TRMT5 TIMM8A COA4 CHCHD1 TAMM41 MRPL49 PPTC7 MRPL30 COX14 TRMT10C CKMT1B METTL17 NUDT13 POLDIP2 NMNAT3 NUDT9 OGDH DIABLO DMAC2 MRPL43 SLC25A53 NT5M MRPL32 APOO SLC25A24 COX15 SLC25A34 MRPS28 TIMM10B EXOG CHDH SLC25A29 MTHFD1L TST SLC25A16 NME4 HADHA MIGA2 PLPBP MRPL21 SFXN4 EPHX2 COQ4 KYAT3 RECQL4 MISO1 STYXL1 DLST MMUT ALDH1B1 DLAT OXCT2 ACOT7 COXFA4L3 SLC25A48 MRPL35 AFG3L2 PPM1K CHCHD6 NDUFA13 MICOS13 CPT1B TIMM50 DNLZ TIMMDC1 PARL GRHPR RARS2 DHRS2 YBEY NUDT2 ALDH2 PRORP NIF3L1 NDUFB3 CYP27A1 C1QBP THG1L HSPA9 NDUFB6 SPHK2 QTRT1 COQ7 CEP89 COA1 MFN1 DNAJC15 TSFM ATP5IF1 SLC25A22 MRPS34 PMPCA TMLHE MPST GFM2 GRSF1 ADHFE1 ISCU FIS1 OCIAD1 PTGR3 MCU RCC1L RFK PISD GLRX5 ETHE1 SLC25A37 PRDX6 MRPL55 MFF HIBCH NOA1 CISD3 PDPR GLUD1 SLC25A44 TSPO COXFA4 SPIRE1 ECHS1 MRPL48 POLB CYCS NDUFS8 MCCC2 HADH ATP5ME FPGS ACAD9 MTFR2 STOM CLYBL NUDT19 CYC1 MTRF1L SLC25A26 ACSS1 NDUFS2 TARS2 HIBADH ROMO1 NT5DC2 ATP23 PET100 SLC30A9 ECHDC2 PRELID2 COX4I1 NAXE SEPTIN4 COQ9 GHITM MRS2 SLC25A35 MRPL12 AHCYL1 FMC1 NME6 FASTKD2 APOOL NDUFAF1 SUCLG2 CRYZ TOMM70 HARS2 ALDH18A1 NRDC FKBP10 PRDX4 COASY SFXN2 NDUFAF7 MAIP1 MTERF4 MRPL38 BNIP3
